Paper: PMC8496901
Gene lists read by software from the paper's tables and supplementary files (Rummagene). Names were converted to human gene symbols, whatever the organism studied; row order is not kept.

Column: fgene-12-696624.nxml--Unnamed_0
Caption: could not found any genes involved in ciliopathies or ciliogenesis in the deleted region (**Table 2**)  Summary of novel renal ciliopathy genes and their function. Adapted from Devlin and Sayer (2019)Novel renal ciliopathy genesADAMTS9ARL3CEP55DZIP1LOFIP(KIAA0753)TMEM260TXNDC15Novel renal ciliopathy candidate genesRUVBL1Candidate renal ciliopathy modifier genesATMINGLI1NME3Novel non-ciliary genes associated with a renal ciliopathy phenotypeGANABDNAJB11MAPKBP1Novel renal ciliopathy phenotypes for known ciliopathy genesC2CD3CCDC114CEP19NPHP1IFT140IFT27RPGRIP1L
Genes (20): ADAMTS9, ARL3, ATMIN, C2CD3, CEP19, CEP55, DNAJB11, DZIP1L, GANAB, GLI1, IFT140, IFT27, MAPKBP1, NME3, NPHP1, ODAD1, RPGRIP1L, RUVBL1, TMEM260, TXNDC15
